Paper: PMC13737243
Gene lists read by software from the paper's tables and supplementary files (Rummagene). Names were converted to human gene symbols, whatever the organism studied; row order is not kept.

Column: 18_2026_6367_MOESM2_ESM.docx-2-Unnamed_0
Genes (8): MKI67 JUN SPP1 CD44 GAPDH TPSAB1 TPSB2 BTG1
